Paper: PMC12223425
Gene lists read by software from the paper's tables and supplementary files (Rummagene). Names were converted to human gene symbols, whatever the organism studied; row order is not kept.

Column: Datasheet1.docx-0-Gene
Genes (5): MMP13 BGLAP GAPDH CDKN2A VEGFA
